Paper: PMC9445361 (part 1 of 2)
Gene lists read by software from the paper's tables and supplementary files (Rummagene). Names were converted to human gene symbols, whatever the organism studied; row order is not kept.

Column: Table_4.xlsx-DNA_replication-TABLE_S4_Signatures_of_cancer_hallmarks
Caption: Click here for additional data file
Genes (35): DNA2, FEN1, LIG1, MCM2, MCM3, MCM4, MCM5, MCM6, MCM7, PCNA, POLA1, POLA2, POLD1, POLD2, POLD3, POLD4, POLE, POLE2, POLE3, POLE4, PRIM1, PRIM2, RFC1, RFC2, RFC3, RFC4, RFC5, RNASEH1, RNASEH2B, RNASEH2C, RPA1, RPA2, RPA3, RPA4, SSBP1

Column: Table_4.xlsx-Proliferation-Tumor_proliferation_signature
Caption: Click here for additional data file
Genes (9): BIRC5, CCNB1, CDC20, MKI67, NDC80, NUF2, PTTG1, RRM2, TYMS

Column: Table_4.xlsx-G2M_checkpoint-G2M_checkpoint
Caption: Click here for additional data file
Genes (197): ABL1, AMD1, ARID4A, ATF5, ATRX, AURKA, AURKB, BARD1, BCL3, BIRC5, BRCA2, BUB1, BUB3, CASP8AP2, CBX1, CCNA2, CCNB2, CCND1, CCNF, CCNT1, CDC20, CDC25A, CDC25B, CDC27, CDC45, CDC6, CDC7, CDK1, CDK4, CDKN1B, CDKN2C, CDKN3, CENPA, CENPE, CENPF, CHAF1A, CHEK1, CHMP1A, CKS1B, CKS2, CTCF, CUL1, CUL3, CUL4A, CUL5, DBF4, DDX39A, DKC1, DMD, DR1, DTYMK, E2F1, E2F2, E2F3, E2F4, EFNA5, EGF, ESPL1, EWSR1, EXO1, EZH2, FANCC, FBXO5, FOXN3, G3BP1, GINS2, GSPT1, H2AX, H2AZ1, H2AZ2, H2BC12, HIF1A, HIRA, HMGA1, HMGB3, HMGN2, HMMR, HNRNPD, HNRNPU, HOXC10, HSPA8, HUS1, ILF3, INCENP, JPT1, KATNA1, KIF11, KIF15, KIF20B, KIF22, KIF2C, KIF4A, KIF5B, KMT5A, KNL1, KPNA2, KPNB1, LBR, LIG3, LMNB1, MAD2L1, MAP3K20, MAPK14, MARCKS, MCM2, MCM3, MCM5, MCM6, MEIS1, MEIS2, MKI67, MNAT1, MT2A, MTF2, MYBL2, MYC, NASP, NDC80, NEK2, NOLC1, NOTCH2, NSD2, NUCLEOLIN, NUMA1, NUP50, NUP98, NUSAP1, ODC1, ODF2, ORC5, ORC6, PAFAH1B1, PBK, PDS5B, PLK1, PLK4, PML, POLA2, POLE, POLQ, PRC1, PRIM2, PRMT5, PRP4K, PTTG1, PURA, RACGAP1, RAD21, RAD23B, RAD54L, RASAL2, RBL1, RBM14, RPA2, RPS6KA5, SAP30, SFPQ, SLC12A2, SLC38A1, SLC7A1, SLC7A5, SMAD3, SMARCC1, SMC1A, SMC2, SMC4, SNRPD1, SQLE, SRSF1, SRSF10, SRSF2, STAG1, STIL, STMN1, SUV39H1, SYNCRIP, TACC3, TENT4A, TFDP1, TGFB1, TLE3, TMPO, TNPO2, TOP1, TOP2A, TPX2, TRA2B, TRAIP, TROAP, TTK, UBE2C, UBE2S, UCK2, UPF1, WRN, XPO1, YTHDC1

Column: Table_4.xlsx-Stem_cell_genes-Stem_cell_gene_set
Caption: Click here for additional data file
Genes (190): ABCG1, ACTRT3, ADH5, AFTPH, ALX1, APLP1, ARHGDIB, ARMC9, ARMCX2, ARRB2, ASCC3, ATP11C, AUNIP, BBS9, BCAT1, BCKDHB, BMPR1A, BOD1, BUB1B, C14orf119, CCDC90B, CCL26, CCNA2, CCNB1, CCNG1, CCR1, CD53, CDC123, CDC25A, CDH6, CENPE, CENPH, CENPI, CHEK2, CMBL, CPSF3, CTSH, CTSS, DACT1, DCUN1D5, DDX1, DEPDC1B, DHX15, DIAPH3, DIMT1, DLGAP5, DNMT3B, DPH3, DTD1, EIF2AK4, EIF2B3, ERCC2, FANCB, FGF2, FST, FYB1, FZD2, GBE1, GDF3, GIMAP1, GIMAP5, GIMAP6, GIMAP7, GIMAP8, GNL2, GPR176, GPX8, H4C3, HAS2, HAT1, HAUS1, HAUS6, HDAC2, HDX, HESX1, HLA-DMB, HLA-DPA1, HLA-DQA1, HLA-DRB5, HMGA2, HTR7, IARS1, ICMT, IGF2BP1, IL10RA, INHBE, IPO5, JUNB, KIF11, KIF20A, KIF23, KIF7, KMT2C, LIN28B, MCM10, MCM4, MCM6, MED20, MIS18A, MLLT6, MMADHC, MRPL3, MS4A7, MSH2, MSH6, MTHFD1L, MTHFD2, MTREX, MXI1, MYCN, NDC80, NMNAT2, NPR3, NREP, NUSAP1, ORC1, OSTC, PAICS, PDE4C, PDHB, PECAM1, PFAS, PILRB, PLAA, PLRG1, POGLUT2, POLE2, PRIM1, PTPRC, PUM3, RAB3B, RAD1, RARS1, RARS2, RCSD1, RGCC, RIOK2, ROR1, RPF2, RRAS2, RSAD2, RTRAF, SAMM50, SAT1, SEC11A, SIRAL1, SKP2, SLC24A1, SLC25A3, SMARCC2, SMIM20, SNRPD3, SNX8, SOHLH2, SPDL1, TARDBP, TBC1D16, TBCE, TET1, TEX10, TM2D2, TMEM273, TNFSF10, TOP1, TOP2A, TPX2, TRA2B, TRAIP, TRIM24, TRNT1, TROAP, TRPC4, TSHZ2, TTK, UBE2C, UBE2K, UBE2S, UBXN2A, UCK2, UGGT2, UPF1, UTP6, WRN, XPO1, XPOT, XRCC5, XXYLT1, YTHDC1, ZBTB20, ZKSCAN7

Column: Table_4.xlsx-MYC-MYC_targets
Caption: Click here for additional data file
Genes (239): ABCE1, ACP1, AIMP2, AP3S1, APEX1, BUB3, BYSL, C1QBP, CAD, CANX, CBX3, CCNA2, CCT2, CCT3, CCT4, CCT5, CCT7, CDC20, CDC45, CDK2, CDK4, CLNS1A, CNBP, COPS5, COX5A, CSTF2, CTPS1, CUL1, CYC1, DCTPP1, DDX18, DDX21, DEK, DHX15, DUSP2, DUT, EEF1B2, EIF1AX, EIF2S1, EIF2S2, EIF3B, EIF3D, EIF3J, EIF4A1, EIF4E, EIF4G2, EIF4H, EPRS1, ERH, ETF1, EXOSC5, EXOSC7, FAM120A, FARSA, FASTKD4, FBL, G3BP1, GLO1, GNL3, GOT2, GRWD1, GSPT1, H2AZ1, HDAC2, HDDC2, HDGF, HK2, HNRNPA1, HNRNPA2B1, HNRNPA3, HNRNPC, HNRNPD, HNRNPR, HNRNPU, HPRT1, HSP90AB1, HSPD1, HSPE1, IARS1, IFRD1, ILF2, IMP4, IMPDH2, IPO4, KARS1, KPNA2, KPNB1, LAS1L, LDHA, LSM2, LSM7, MAD2L1, MAP3K6, MCM2, MCM4, MCM5, MCM6, MCM7, MPHOSPH10, MRPL23, MRPL9, MRPS18B, MRTO4, MYBBP1A, MYC, NAP1L1, NCBP1, NCBP2, NDUFAB1, NDUFAF4, NHP2, NIP7, NME1, NOC4L, NOLC1, NOP16, NOP2, NOP56, NPM1, ODC1, ORC2, PA2G4, PABPC1, PABPC4, PCBP1, PCNA, PES1, PGK1, PHB1, PHB2, PLK1, PLK4, POLD2, POLE3, PPAN, PPIA, PPM1G, PPRC1, PRDX3, PRDX4, PRMT3, PRPF31, PRPS2, PSMA1, PSMA2, PSMA4, PSMA6, PSMA7, PSMB2, PSMB3, PSMC4, PSMC6, PSMD1, PSMD14, PSMD3, PSMD7, PSMD8, PTGES3, PUS1, PWP1, RABEPK, RACK1, RAD23B, RAN, RANBP1, RCL1, RFC4, RNPS1, RPL14, RPL18, RPL22, RPL34, RPLP0, RPS10, RPS2, RPS3, RPS5, RPS6, RRM1, RRP12, RRP9, RSL1D1, RUVBL2, SERBP1, SET, SF3A1, SF3B3, SLC19A1, SLC25A3, SLC29A2, SMARCC1, SNRPA, SNRPA1, SNRPB2, SNRPD1, SNRPD2, SNRPD3, SNRPG, SORD, SRM, SRPK1, SRSF1, SRSF2, SRSF3, SRSF7, SSB, SSBP1, STARD7, SUPV3L1, SYNCRIP, TARDBP, TCOF1, TCP1, TFB2M, TFDP1, TMEM97, TOMM70, TRA2B, TRIM28, TUFM, TXNL4A, TYMS, U2AF1, UBA2, UBE2E1, UBE2L3, UNG, USP1, UTP20, VBP1, VDAC1, VDAC3, WDR43, WDR74, XPO1, XPOT, XRCC6, YWHAE, YWHAQ

Column: Table_4.xlsx-ECM-related_genes-ECM-relatted_genes
Caption: Click here for additional data file
Genes (29): ABI3BP, ADAMTS8, CD36, CHRDL1, COL10A1, COL11A1, COL6A6, CPB2, CTHRC1, CXCL13, CXCL2, FCN3, GREM1, HHIP, IL6, LPL, MAMDC2, MMP1, MMP12, OGN, PCOLCE2, S100A12, S100A2, SFTPA2, SFTPC, SFTPD, SPP1, TNNC1, WIF1

Column: Table_4.xlsx-TGFB-TGFB
Caption: Click here for additional data file
Genes (54): ACVR1, APC, ARID4B, BCAR3, BMP2, BMPR1A, BMPR2, CDH1, CDK9, CDKN1C, CTNNB1, ENG, FKBP1A, FNTA, FURIN, HDAC1, HIPK2, ID1, ID2, ID3, IFNGR2, JUNB, KLF10, LEFTY2, LTBP2, MAP3K7, NCOR2, NOG, PMEPA1, PPM1A, PPP1CA, PPP1R15A, RAB31, RHOA, SERPINE1, SKI, SKIL, SLC20A1, SMAD1, SMAD3, SMAD6, SMAD7, SMURF1, SMURF2, SPTBN1, TGFB1, TGFBR1, TGIF1, THBS1, TJP1, TRIM33, UBE2D3, WWTR1, XIAP

Column: Table_4.xlsx-TP53-P53_pathway
Caption: Click here for additional data file
Genes (199): ABAT, ABCC5, ABHD4, ACVR1B, ADA, AEN, AK1, ALOX15B, ANKRA2, APAF1, APP, ATF3, BAIAP2, BAK1, BAX, BLCAP, BMP2, BTG1, BTG2, CASP1, CCND2, CCND3, CCNG1, CCNK, CCP110, CD81, CD82, CDH13, CDK5R1, CDKN1A, CDKN2A, CDKN2AIP, CDKN2B, CEBPA, CGRRF1, CLCA2, COQ8A, CSRNP2, CTSD, CTSF, CYFIP2, DCXR, DDB2, DDIT3, DDIT4, DEF6, DGKA, DNTTIP2, DRAM1, EI24, ELP1, EPHA2, EPHX1, EPS8L2, ERCC5, F2R, FAM162A, FAS, FBXW7, FDXR, FGF13, FOS, FOXO3, FUCA1, GADD45A, GLS2, GM2A, GPX2, H1-2, H2AC25, H2AJ, HBEGF, HDAC3, HEXIM1, HINT1, HMOX1, HRAS, HSPA4L, IER3, IER5, IFI30, IL1A, INHBB, IP6K2, IRAG2, IRAK1, ISCU, ITGB4, JAG2, JUN, KIF13B, KLF4, KLK8, KRT17, LDHB, LIF, MAPKAPK3, MDM2, MKNK2, MXD1, MXD4, NDRG1, NHLH2, NINJ1, NOL8, NOTCH1, NUDT15, NUPR1, OSGIN1, PCNA, PDGFA, PERP, PHLDA3, PIDD1, PITPNC1, PLK2, PLK3, PLXNB2, PMM1, POLH, POM121, PPM1D, PPP1R15A, PRKAB1, PRMT2, PROCR, PTPN14, PTPRE, RAB40C, RACK1, RAD51C, RAD9A, RALGDS, RAP2B, RB1, RCHY1, RETSAT, RGS16, RHBDF2, RNF19B, RPL18, RPL36, RPS12, RPS27L, RRAD, RRP8, RXRA, S100A10, S100A4, SAT1, SDC1, SEC61A1, SERPINB5, SERTAD3, SESN1, SFN, SLC19A2, SLC35D1, SLC3A2, SLC7A11, SOCS1, SP1, SPHK1, ST14, STEAP3, STOM, TAP1, TAX1BP3, TCHH, TCN2, TGFA, TGFB1, TM4SF1, TM7SF3, TNFSF9, TNNI1, TOB1, TP53, TP63, TPD52L1, TPRKB, TRAF4, TRAFD1, TRIAP1, TRIB3, TSC22D1, TSPYL2, TXNIP, UPP1, VAMP8, VDR, VWA5A, WRAP73, WWP1, XPC, ZBTB16, ZFP36L1, ZMAT3, ZNF365

Column: Table_4.xlsx-EMT-EMT_markers
Caption: Click here for additional data file
Genes (15): CDH1, CDH2, DSP, FN1, FOXC2, ITGB6, MMP2, MMP3, MMP9, OCLN, SNAI1, SNAI2, SOX10, TWIST1, VIM

Column: Table_4.xlsx-Angiogenesis-Angiogenesis
Caption: Click here for additional data file
Genes (36): APOH, APP, CCND2, COL3A1, COL5A2, CXCL6, FGFR1, FSTL1, ITGAV, JAG1, JAG2, KCNJ8, LPL, LRPAP1, LUM, MSX1, NRP1, OLR1, PDGFA, PF4, PGLYRP1, POSTN, PRG2, PTK2, S100A4, SERPINA5, SLCO2A1, SPP1, STC1, THBD, TIMP1, TNFRSF21, VAV2, VCAN, VEGFA, VTN

Column: Table_4.xlsx-Inflammatory_response-Inflammatory_response
Caption: Click here for additional data file
Genes (200): ABCA1, ABI1, ACVR1B, ACVR2A, ADGRE1, ADM, ADORA2B, ADRM1, AHR, APLNR, AQP9, ATP2A2, ATP2B1, ATP2C1, AXL, BDKRB1, BEST1, BST2, BTG2, C3AR1, C5AR1, CALCRL, CCL17, CCL2, CCL20, CCL22, CCL24, CCL5, CCL7, CCR7, CCRL2, CD14, CD40, CD48, CD55, CD69, CD70, CD82, CDKN1A, CHST2, CLEC5A, CMKLR1, CSF1, CSF3, CSF3R, CX3CL1, CXCL10, CXCL11, CXCL6, CXCL8, CXCL9, CXCR6, CYBB, DCBLD2, EBI3, EDN1, EIF2AK2, EMP3, EREG, F3, FFAR2, FPR1, FZD5, GABBR1, GCH1, GNA15, GNAI3, GP1BA, GPC3, GPR132, GPR183, HAS2, HBEGF, HIF1A, HPN, HRH1, ICAM1, ICAM4, ICOSLG, IFITM1, IFNAR1, IFNGR2, IL10, IL10RA, IL12B, IL15, IL15RA, IL18, IL18R1, IL18RAP, IL1A, IL1B, IL1R1, IL2RB, IL4R, IL6, IL7R, INHBA, IRAK2, IRF1, IRF7, ITGA5, ITGB3, ITGB8, KCNA3, KCNJ2, KCNMB2, KIF1B, KLF6, LAMP3, LCK, LCP2, LDLR, LIF, LPAR1, LTA, LY6E, LYN, MARCO, MEFV, MEP1A, MET, MMP14, MSR1, MXD1, MYC, NAMPT, NDP, NFKB1, NFKBIA, NLRP3, NMI, NMUR1, NOD2, NPFFR2, OLR1, OPRK1, OSM, OSMR, P2RX4, P2RX7, P2RY2, PCDH7, PDE4B, PDPN, PIK3R5, PLAUR, PROK2, PSEN1, PTAFR, PTGER2, PTGER4, PTGIR, PTPRE, PVR, RAF1, RASGRP1, RELA, RGS1, RGS16, RHOG, RIPK2, RNF144B, ROS1, RTP4, SCARF1, SCN1B, SELE, SELENOS, SELL, SEMA4D, SERPINE1, SGMS2, SLAMF1, SLC11A2, SLC1A2, SLC28A2, SLC31A1, SLC31A2, SLC4A4, SLC7A1, SLC7A2, SPHK1, SRI, STAB1, TACR1, TACR3, TAPBP, TIMP1, TLR1, TLR2, TLR3, TNFAIP6, TNFRSF1B, TNFRSF9, TNFSF10, TNFSF15, TNFSF9, TPBG, VIP

Column: Table_4.xlsx-Apoptosis-Apoptosis
Caption: Click here for additional data file
Genes (161): ADD1, AIFM3, ANKH, ANXA1, APP, ATF3, AVPR1A, BAX, BCAP31, BCL10, BCL2L1, BCL2L10, BCL2L11, BCL2L2, BGN, BID, BIK, BIRC3, BMF, BMP2, BNIP3L, BRCA1, BTG2, BTG3, CASP1, CASP2, CASP3, CASP4, CASP6, CASP7, CASP8, CASP9, CAV1, CCNA1, CCND1, CCND2, CD14, CD2, CD38, CD44, CD69, CDC25B, CDK2, CDKN1A, CDKN1B, CFLAR, CLU, CREBBP, CTH, CTNNB1, CYLD, DAP, DAP3, DCN, DDIT3, DFFA, DIABLO, DNAJA1, DNAJC3, DNM1L, DPYD, EBP, EGR3, EMP1, ENO2, ERBB2, ERBB3, EREG, ETF1, F2, F2R, FAS, FASLG, FDXR, FEZ1, GADD45A, GADD45B, GCH1, GNA15, GPX1, GPX3, GPX4, GSN, GSR, GSTM1, GUCY2D, H1-0, HGF, HMGB2, HMOX1, HSPB1, IER3, IFITM3, IFNB1, IFNGR1, IGF2R, IGFBP6, IL18, IL1A, IL1B, IL6, IRF1, ISG20, JUN, KRT18, LEF1, LGALS3, LMNA, LUM, MADD, MCL1, MGMT, MMP2, NEDD9, NEFH, PAK1, PDCD4, PDGFRB, PEA15, PLAT, PLCB2, PLPPR4, PMAIP1, PPP2R5B, PPP3R1, PPT1, PRF1, PSEN1, PSEN2, PTK2, RARA, RELA, RETSAT, RHOB, RHOT2, RNASEL, ROCK1, SAT1, SATB1, SC5D, SLC20A1, SMAD7, SOD1, SOD2, SPTAN1, SQSTM1, TAP1, TGFB2, TGFBR3, TIMP1, TIMP2, TIMP3, TNF, TNFRSF12A, TNFSF10, TOP2A, TSPO, TXNIP, VDAC2, WEE1, XIAP

Column: Table_4.xlsx-IL-10-IL-10_Anti-inflammatory_Signaling_Pathway
Caption: Click here for additional data file
Genes (12): BLVRA, BLVRB, HMOX1, IL10RA, IL10RB, IL1A, IL6, JAK1, STAT1, STAT3, STAT5A, TNF

Column: Table_4.xlsx-Collagen_formation-Collagen_formation
Caption: Click here for additional data file
Genes (90): ADAMTS14, ADAMTS2, ADAMTS3, BMP1, CD151, COL10A1, COL11A1, COL11A2, COL12A1, COL13A1, COL14A1, COL15A1, COL16A1, COL17A1, COL18A1, COL19A1, COL1A1, COL1A2, COL20A1, COL21A1, COL22A1, COL23A1, COL24A1, COL25A1, COL26A1, COL27A1, COL28A1, COL2A1, COL3A1, COL4A1, COL4A2, COL4A3, COL4A4, COL4A5, COL4A6, COL5A1, COL5A2, COL5A3, COL6A1, COL6A2, COL6A3, COL6A5, COL6A6, COL7A1, COL8A1, COL8A2, COL9A1, COL9A2, COL9A3, COLGALT1, COLGALT2, CRTAP, CTSB, CTSL, CTSS, CTSV, DST, ITGA6, ITGB4, LAMA3, LAMB3, LAMC2, LOX, LOXL1, LOXL2, LOXL3, LOXL4, MMP13, MMP20, MMP3, MMP7, MMP9, P3H1, P3H2, P3H3, P4HA1, P4HA2, P4HA3, P4HB, PCOLCE, PCOLCE2, PLEC, PLOD1, PLOD2, PLOD3, PPIB, PXDN, SERPINH1, TLL1, TLL2

Column: Table_4.xlsx-Degradation_of_ECM-Degradation_of_ECM
Caption: Click here for additional data file
Genes (140): A2M, ACAN, ADAM10, ADAM15, ADAM17, ADAM8, ADAM9, ADAMTS1, ADAMTS16, ADAMTS18, ADAMTS4, ADAMTS5, ADAMTS8, ADAMTS9, BCAN, BMP1, BSG, CAPN1, CAPN10, CAPN11, CAPN12, CAPN13, CAPN14, CAPN15, CAPN2, CAPN3, CAPN5, CAPN6, CAPN7, CAPN8, CAPN9, CAPNS1, CAPNS2, CASP3, CAST, CD44, CDH1, CMA1, COL10A1, COL11A1, COL11A2, COL12A1, COL13A1, COL14A1, COL15A1, COL16A1, COL17A1, COL18A1, COL19A1, COL1A1, COL1A2, COL23A1, COL25A1, COL26A1, COL2A1, COL3A1, COL4A1, COL4A2, COL4A3, COL4A4, COL4A5, COL4A6, COL5A1, COL5A2, COL5A3, COL6A1, COL6A2, COL6A3, COL6A5, COL6A6, COL7A1, COL8A1, COL8A2, COL9A1, COL9A2, COL9A3, CTRB1, CTRB2, CTSB, CTSD, CTSG, CTSK, CTSL, CTSS, CTSV, DCN, ELANE, ELN, FBN1, FBN2, FBN3, FN1, FURIN, HSPG2, HTRA1, KLK2, KLK7, KLKB1, LAMA3, LAMA5, LAMB1, LAMB3, LAMC1, LAMC2, MMP1, MMP10, MMP11, MMP12, MMP13, MMP14, MMP15, MMP16, MMP17, MMP19, MMP2, MMP20, MMP24, MMP25, MMP3, MMP7, MMP8, MMP9, NCSTN, NID1, OPTC, PHYKPL, PLG, PRSS1, PRSS2, PSEN1, SCUBE1, SCUBE3, SPOCK3, SPP1, TIMP1, TIMP2, TLL1, TLL2, TMPRSS6, TPSAB1

Column: Table_4.xlsx-PI3K-AKT-MTOR-PI3K_AKT_mTOR_pathway
Caption: Click here for additional data file
Genes (105): ACACA, ACTR2, ACTR3, ADCY2, AKT1, AKT1S1, AP2M1, ARF1, ARHGDIA, ARPC3, ATF1, CAB39, CAB39L, CALR, CAMK4, CDK1, CDK2, CDK4, CDKN1A, CDKN1B, CFL1, CLTC, CSNK2B, CXCR4, DAPP1, DDIT3, DUSP3, E2F1, ECSIT, EGFR, EIF4E, FASLG, FGF17, FGF22, FGF6, GNA14, GNGT1, GRB2, GRK2, GSK3B, HRAS, HSP90B1, IL2RG, IL4, IRAK4, ITPR2, LCK, MAP2K3, MAP2K6, MAP3K7, MAPK1, MAPK10, MAPK8, MAPK9, MAPKAP1, MKNK1, MKNK2, MYD88, NCK1, NFKBIB, NGF, NOD1, PAK4, PDK1, PFN1, PIK3R3, PIKFYVE, PIN1, PITX2, PLA2G12A, PLCB1, PLCG1, PPP1CA, PPP2R1B, PRKAA2, PRKAG1, PRKAR2A, PRKCB, PTEN, PTPN11, RAC1, RAF1, RALB, RIPK1, RIT1, RPS6KA1, RPS6KA3, RPTOR, SFN, SLA, SLC2A1, SMAD2, SQSTM1, STAT2, TBK1, THEM4, TIAM1, TNFRSF1A, TRAF2, TRIB3, TSC2, UBE2D3, UBE2N, VAV3, YWHAB

Column: Table_4.xlsx-Cellular_response_to_hypoxia-Cellular_response_to_hypoxia
Caption: Click here for additional data file
Genes (75): AJUBA, ARNT, CA9, CITED2, CREBBP, CUL2, EGLN1, EGLN2, EGLN3, ELOB, ELOC, EP300, EPAS1, EPO, HIF1A, HIF1AN, HIF3A, HIGD1A, LIMD1, PSMA1, PSMA2, PSMA3, PSMA4, PSMA5, PSMA6, PSMA7, PSMA8, PSMB1, PSMB10, PSMB11, PSMB2, PSMB3, PSMB4, PSMB5, PSMB6, PSMB7, PSMB8, PSMB9, PSMC1, PSMC2, PSMC3, PSMC4, PSMC5, PSMC6, PSMD1, PSMD10, PSMD11, PSMD12, PSMD13, PSMD14, PSMD2, PSMD3, PSMD4, PSMD5, PSMD6, PSMD7, PSMD8, PSMD9, PSME1, PSME2, PSME3, PSME4, PSMF1, RBX1, RPS27A, SEM1, UBA52, UBB, UBC, UBE2D1, UBE2D2, UBE2D3, VEGFA, VHL, WTIP

Column: Table_4.xlsx-Radiosensitivity_index-Radiosensitivity_index
Caption: Click here for additional data file
Genes (10): ABL1, AR, CDK1, HDAC1, IRF1, JUN, PRKCB, RELA, STAT1, SUMO1

Column: Table_4.xlsx-ROS-Genes_up-regulated_by_reactive_oxigen_species_ROS
Caption: Click here for additional data file
Genes (48): ABCC1, ATOX1, CAT, CDKN2D, EGLN2, ERCC2, FES, FTL, G6PD, GCLC, GCLM, GLRX, GLRX2, GPX3, GPX4, GSR, HHEX, HMOX2, IPCEF1, JUNB, LAMTOR5, LSP1, MBP, MGST1, MPO, MSRA, NDUFA6, NDUFB4, NDUFS2, NQO1, OXSR1, PDLIM1, PFKP, PRDX1, PRDX2, PRDX4, PRDX6, PRNP, PTPA, SBNO2, SCAF4, SOD1, SOD2, SRXN1, STK25, TXN, TXNRD1, TXNRD2

Column: Table_6.xlsx-BRCA-Unnamed_1
Caption: Click here for additional data file
Genes (385): A2ML1, ABCA13, ACOD1, ACP7, ACTL8, ALKAL1, ALPG, ALPP, AMTN, ARL9, ART3, AWAT2, B4GALNT2, BARHL2, BARX1, BCL11A, BPI, BPIFB3, C11orf86, C1QL2, C1QL4, C1orf94, C4orf51, C6orf15, CA10, CA6, CA9, CAMKV, CAPN6, CARD18, CARTPT, CASP14, CBLN2, CCKBR, CCL7, CCNE1, CDCA7, CDH19, CDX2, CENPA, CENPW, CFHR4, CHODL, CHRM3, CHRNA2, CHRNA4, CHST4, CLDN6, CLEC6A, CNGB1, COL9A1, COL9A3, COX7B2, CPB1, CPLX2, CRABP1, CSAG1, CSH2, CSN1S1, CSN2, CSN3, CST5, CT45A10, CT83, CTAG2, CXCL1, CXCL5, CYP27C1, CYP2A6, CYP2A7, CYP2F1, CYP4F8, DCAF4L2, DCAF8L1, DDN, DLX2, DLX6, DMRT1, DMRTA2, DNER, DPPA2, DPYSL5, DSG1, DSG3, DUSP9, DYNAP, ELF5, EN1, ERICH5, ERVV-2, ESX1, ETV3L, EZHIP, FABP7, FAM3D, FAM9A, FBN3, FDCSP, FGF10, FGF21, FOXA2, FOXC1, FOXG1, FSD1, FTHL17, FTMT, FUT5, FZD9, GABBR2, GABRA3, GABRA5, GABRP, GABRQ, GAGE1, GAL, GFRA3, GHRH, GJB3, GJB6, GJD2, GLYATL2, GLYATL3, GPR12, GPR156, GRIA1, GRIA2, GSDMC, GSTA1, GSTA2, H2AC12, H3C2, HAO1, HELT, HORMAD1, HPDL, HRK, HTN1, HTR2C, HTR3A, IAPP, IDO1, IGF2BP2, IGF2BP3, IGSF23, IL12RB2, IL21, IL22RA2, IL36G, IL36RN, INA, INSL6, ISL2, IVL, KBTBD12, KCNG1, KCNJ18, KCNJ4, KCNS1, KCNV1, KIF1A, KLHDC7B, KLHL1, KLHL34, KLK5, KLK6, KLK7, KLK8, KLK9, KRT1, KRT16, KRT20, KRT34, KRT4, KRT6A, KRT6B, KRT6C, KRT78, KRT79, KRT81, KRT83, KRT86, KRT9, KRTAP3-3, LBP, LCE3D, LCN2, LCT, LEMD1, LHX1, LHX5, LIN28A, LIN28B, LPO, LY6D, MAGEA10, MAGEA12, MAGEA3, MAGEA4, MAGEA6, MAGEA9, MAGEB1, MAGEB2, MAGEB4, MAGEB6, MAGEC1, MALRD1, MAP7D2, MARCO, MATN4, MCM10, MDGA2, MIA, MMP1, MMP12, MMP20, MMP7, MOG, MSLN, MT1H, MYBL2, MYOC, NAA11, NANOGNB, NCAN, NCCRP1, NIPAL4, NKX1-2, NKX2-5, NLRP13, NLRP5, NMU, NOL4, NPY2R, NR2E1, NTS, OCA2, ODAM, OLAH, ONECUT2, OPRK1, OR1F1, OR56A3, OR5AU1, ORM2, OTOP1, OXGR1, PAGE1, PAGE2, PAGE2B, PAGE5, PCDH8, PCP4L1, PDX1, PEBP4, PGLYRP3, PGLYRP4, PGPEP1L, PHOX2B, PI3, PIP, POU3F2, POU4F1, POU6F2, PPDPFL, PPP1R14C, PRB1, PRB4, PRDM13, PRKAG3, PROKR2, PRR27, PRSS3, PRSS33, PSAPL1, PSAT1, PSORS1C2, PTCHD1, RAET1L, RARRES1, RASGEF1C, RAX, REG1A, RETNLB, RFX4, RGR, RGS20, RHCG, RHEX, RLBP1, RNF182, RNF222, ROPN1, ROPN1B, ROS1, RTL1, RTP3, S100A2, S100A8, S100A9, SBSN, SCEL, SCRG1, SCRT2, SEC14L4, SERPINB12, SERPINB13, SERPINB3, SERPINB4, SH3GL3, SIX3, SLC12A1, SLC15A1, SLC18A3, SLC1A6, SLC22A31, SLC26A3, SLC26A9, SLC39A12, SLC6A14, SLC6A15, SLC6A2, SLCO1B3, SMC1B, SMR3A, SMR3B, SOX11, SOX14, SOX8, SP8, SPATA3, SPIB, SPMIP9, SPRR1B, SPRR2A, SPRR2D, SPRR2E, SPRR2G, SPRR3, SSX1, SSX3, STRA8, TAFA3, TAFA4, TAS2R40, TBR1, TBX10, TBXT, TCHHL1, TEX15, TEX55, TLX1, TLX3, TMC3, TMSB15A, TNIP3, TPTE, TRIM10, TRIM15, TRIM43, TRPM8, TTYH1, UBE2U, UCP1, UGT1A10, UGT1A7, UGT2B7, UGT8, UPK1B, VAX1, VGLL1, VRTN, VSTM5, VXN, WNT6, XAGE2, ZBTB8B, ZFP42, ZIC5, ZNF280A, ZNF560, ZNF679, ZNF695, ZNF716, ZP2, ZP4
